Gene lists read by software from the paper's tables and supplementary files (Rummagene). Names were converted to human gene symbols, whatever the organism studied; row order is not kept.

Genes (12): PTN, MMP14, SQSTM1, NCKAP1L, GAPDH, TGFBI, RARRES1, DCN, PRNP, SELENOP, DPT, CTSB
Column: v1.xml-TABLE_1-Target

Genes (5): SELENOP, RARRES1, DPT, PTN, NCKAP1L
Column: v1.xml-TABLE_2-Unnamed_2

Genes (10): NCKAP1L, MMP14, SQSTM1, RARRES1, SELENOP, DCN, PTN, CTSB, DPT, TGFBI
Column: v1.xml-TABLE_3-Unnamed_0; v1.xml-TABLE_5-Unnamed_0

Genes (5): PTN, SQSTM1, DCN, CTSB, SELENOP
Column: v1.xml-TABLE_4-Unnamed_1

Paper: PMC5771472
